Paper: PMC9126569
Gene lists read by software from the paper's tables and supplementary files (Rummagene). Names were converted to human gene symbols, whatever the organism studied; row order is not kept.

Column: RMB2-21-e12466.nxml--Name
Caption: Deletion of the genes involved in IFT causes male infertility. Table **1**  Effect of deletion of IFT‐related genes on male infertility and sperm differentiation and motilityFertilityIFT20IFT25IFT27IFT74IFT81IFT88IFT140IFT172BBS1BBS2BBS3BBS4BBS6BBS7KIF3A
Genes (15): IFT172, IFT88, MKKS, IFT74, BBS4, BBS2, KIF3A, IFT81, IFT140, BBS1, BBS7, IFT27, ARL6, IFT20, IFT25
